Source: Rummagene, which extracts columns of genes from supplementary tables. Genes are given as human symbols even where the study used another organism, and not in the table's order.

Genes (10): ADA CCL2 CD274 CST5 CXCL1 CXCL11 IL20RA MMP10 TNFRSF9 TSLP
Column: ALL-78-488-s003.docx-3-Unnamed_0
Caption: of them reported peanut symptoms at 24 years of age, Figure 4 and Table **S1a**  Supporting information S1  Click here for additional data file

Genes (11): CCL13 CCL2 CD274 CST5 CXCL1 CXCL11 IL20RA MMP10 TNFRSF9 TNFSF11 TSLP
Column: ALL-78-488-s003.docx-4-ADA
Caption: of them reported peanut symptoms at 24 years of age, Figure 4 and Table **S1a**  Supporting information S1  Click here for additional data file

Paper: PMC10098493
